Paper: PMC2955634
Source: Rummagene, which extracts columns of genes from supplementary tables. Genes are given as human symbols even where the study used another organism, and not in the table's order.

Column: 1471-2180-10-252.nxml--Capsular_serotype
Caption: the genetic contents of representative strains of each of the seven capsular serotypes (Table **1**)  P. gingivalis strains used in this studyK1K2K3K4K5K6K7K-
Genes (5): KRT1 KRT3 KRT4 KRT5 KRT7
